Gene lists read by software from the paper's tables and supplementary files (Rummagene). Names were converted to human gene symbols, whatever the organism studied; row order is not kept.

Genes (49): CX3CL1, CD274, CXCL10, CD244, CXCL5, CD5, CCL23, IL6, TNFSF11, IL17A, CD40, DNER, IL17C, IL12B, IL10RA, CXCL9, CCL28, IL10RB, IL18, CCL20, FGF19, CXCL6, TNFRSF11B, OSM, LIFR, LTA, CXCL1, CD8A, CSF1, SLAMF1, CCL19, IL20RA, IL10, IFNG, CCL25, IL7, TNFSF10, NTF3, HGF, CST5, TNFSF12, TNF, CCL11, MMP10, GDNF, KITLG, CDCP1, TNFRSF9, ARTN
Column: fendo-13-1000094.nxml--Gene_Symbol
Caption: CCL4, MCP-2, ST1A1, IL-8, LAP TGF-beta-1, AXIN1, MCP-4, TGF-alpha, VEGFA ( Figure 2A ; **Table 3**)  Detectable inflammatory markers measured by proteomic approach and significance levelTNFSF14CASP-8EN-RAGE4E-BP1ADAMCP-1SIRT2CXCL11CCL3STAMBPCD6MCP-3CCL4MCP-2ST1A1IL8LAP TGF-beta-1AXIN1MCP-4TGF-alphaVEGFACD40CXCL6CXCL1OSMCD5MMP-1IL-17CNT-3CXCL10CCL25LIF-RHGFCCL11CXCL5IL-15RAARTNCCL19CCL20CCL23CCL28CD244CD8ACDCP1CSF-1CST5CX3CL1CXCL9DNERFGF-19FGF-21FGF-23FGF-5Flt3LGDNFIFN-gammaIL10IL-10RAIL-10RBIL-12BIL-17AIL18IL-18R1IL-20RAIL6IL7MMP-10OPGPD-L1SCFSLAMF1TNFTNFBTNFRSF9TRAILTRANCETWEAKuPA

Paper: PMC9659629
